Paper: PMC4755568
Gene lists read by software from the paper's tables and supplementary files (Rummagene). Names were converted to human gene symbols, whatever the organism studied; row order is not kept.

Column: pone.0149099.s012.xlsx-S1_Table-Unnamed_2
Caption: plate arrayed siRNA library targeting 784 genes (Dharmacon) was used (gene list described in **S1 Table**)  Results from the high throughput siRNA screen.This table lists the genes included in the siRNA library alongside the gene accession number and the median Z scores from three replicate screens for each cell line.(XLSX)  Click here for additional data file
Genes (772): AAK1, ABL1, ABL2, ACVR1, ACVR1B, ACVR1C, ACVR2A, ACVR2B, ACVRL1, ADCK1, ADCK2, ADCK5, ADK, ADPGK, AGK, AK1, AK3, AK4, AK5, AK7, AKT1, AKT2, AKT3, ALDH18A1, ALK, ALPK1, ALPK2, ALPK3, AMER1, AMHR2, ANKK1, APC, ARAF, ATM, ATP23, ATR, AURKA, AURKB, AURKC, AXL, BCKDK, BCR, BLK, BLM, BMP2K, BMPR1A, BMPR1B, BMPR2, BMX, BRAF, BRCA1, BRCA2, BRD2, BRD3, BRD4, BRDT, BRIP1, BRSK1, BRSK2, BTK, BUB1, BUB1B, C8orf44-SGK3, CALM1, CALM2, CALM3, CAMK1, CAMK1D, CAMK1G, CAMK2A, CAMK2B, CAMK2D, CAMK2G, CAMK2N1, CAMK4, CAMKK1, CAMKK2, CAMKV, CASK, CDADC1, CDC42BPA, CDC42BPB, CDC42BPG, CDC7, CDC73, CDH1, CDK1, CDK10, CDK11A, CDK11B, CDK12, CDK13, CDK14, CDK15, CDK16, CDK17, CDK18, CDK19, CDK2, CDK20, CDK3, CDK4, CDK5, CDK5R1, CDK5R2, CDK6, CDK7, CDK8, CDK9, CDKL1, CDKL2, CDKL3, CDKL4, CDKL5, CDKN1A, CDKN1B, CDKN1C, CDKN2A, CDKN2B, CDKN2C, CDKN2D, CERK, CERT1, CHEK1, CHEK2, CHKA, CHKB, CHUK, CIB2, CILK1, CIT, CKB, CKM, CKMT1B, CKMT2, CKS1B, CKS2, CLK1, CLK2, CLK3, CLK4, CMPK1, COASY, COMMD3, COQ8B, CPNE3, CRIM1, CRKL, CSF1R, CSK, CSNK1A1L, CSNK1D, CSNK1E, CSNK1G1, CSNK1G2, CSNK1G3, CSNK2A1, CSNK2A2, CSNK2B, CYLD, DAPK1, DAPK2, DAPK3, DBF4, DCK, DCLK1, DCLK2, DCLK3, DDB2, DDR1, DDR2, DGKA, DGKB, DGKD, DGKG, DGKH, DGKI, DGKK, DGKQ, DGUOK, DLG1, DLG2, DLG3, DLG4, DMPK, DSTYK, DTYMK, DUSP21, DYRK1A, DYRK1B, DYRK2, DYRK3, DYRK4, EEF2K, EFNA3, EFNA4, EFNA5, EFNB3, EGFR, EIF2AK1, EIF2AK2, EIF2AK3, EIF2AK4, ELP1, EP300, EPHA1, EPHA10, EPHA2, EPHA3, EPHA4, EPHA5, EPHA6, EPHA7, EPHA8, EPHB1, EPHB2, EPHB3, EPHB4, EPHB6, ERBB2, ERBB3, ERBB4, ERCC2, ERCC3, ERCC4, ERCC5, ERN1, ERN2, ESS2, ETNK1, ETNK2, EXOSC10, EXT1, EXT2, FANCA, FANCC, FANCD2, FANCE, FANCF, FANCG, FAS, FASTK, FBXW7, FCSK, FER, FES, FGFR1, FGFR2, FGFR3, FGFR4, FGFRL1, FGR, FH, FLCN, FLT1, FLT3, FLT4, FN3K, FN3KRP, FPGT-TNNI3K, FRK, FXN, FYN, GAK, GALK1, GALK2, GCK, GK, GK2, GNE, GOLGA5, GPC3, GRK1, GRK2, GRK3, GRK4, GRK5, GRK6, GRK7, GSK3A, GSK3B, GTF2H1, GUCY2C, GUCY2D, GUCY2F, GUK1, HASPIN, HCK, HIPK1, HIPK2, HIPK3, HIPK4, HK1, HK2, HK3, HNF1A, HSPB8, HUNK, HUS1, IGF1R, IGF2R, IKBKB, IKBKE, IKBKG, IKZF1, ILK, INSR, INSRR, IP6K1, IP6K2, IP6K3, IPMK, IPPK, IRAK1, IRAK2, IRAK3, IRAK4, ITK, ITPK1, ITPKA, ITPKB, ITPKC, JAK1, JAK2, JAK3, KALRN, KCNH2, KCNH8, KDR, KHK, KIT, KLF6, KSR1, KSR2, LATS1, LATS2, LCK, LIMK1, LIMK2, LMBR1, LMTK1, LMTK2, LMTK3, LRRK1, LRRK2, LTK, LYN, MAGI1, MAGI2, MAGI3, MAK, MAP2K1, MAP2K2, MAP2K3, MAP2K4, MAP2K5, MAP2K6, MAP2K7, MAP3K1, MAP3K10, MAP3K11, MAP3K12, MAP3K13, MAP3K14, MAP3K15, MAP3K19, MAP3K2, MAP3K20, MAP3K21, MAP3K3, MAP3K4, MAP3K5, MAP3K6, MAP3K7, MAP3K8, MAP3K9, MAP4K1, MAP4K2, MAP4K3, MAP4K4, MAP4K5, MAPK1, MAPK10, MAPK11, MAPK12, MAPK13, MAPK14, MAPK15, MAPK3, MAPK4, MAPK6, MAPK7, MAPK8, MAPK9, MAPKAPK2, MAPKAPK3, MAPKAPK5, MARK1, MARK2, MARK3, MARK4, MAST1, MAST2, MAST3, MAST4, MASTL, MATK, MELK, MEN1, MERTK, MET, MINK1, MKNK1, MKNK2, MLH1, MLKL, MOK, MOS, MPP1, MPP2, MPP3, MSH2, MSH6, MST1R, MTOR, MUSK, MUTYH, MVK, MYLK, MYLK2, MYLK3, MYLK4, MYO3A, MYO3B, N4BP2, NADK, NAGK, NBN, NEK1, NEK10, NEK11, NEK2, NEK3, NEK4, NEK5, NEK6, NEK7, NEK8, NEK9, NF1, NF2, NIM1K, NLK, NME1, NME1-NME2, NME3, NME4, NME5, NME6, NME7, NPR2, NRBP1, NRBP2, NRK, NTRK1, NTRK2, NTRK3, NUAK1, NUAK2, NUCKS1, NUP62, OBSCN, OXSR1, PACSIN1, PAK1, PAK2, PAK3, PAK4, PAK5, PAK6, PALB2, PANK1, PANK2, PANK3, PANK4, PAPSS1, PAPSS2, PASK, PBK, PCK1, PCK2, PDGFRA, PDGFRB, PDGFRL, PDIK1L, PDK1, PDK2, PDK3, PDK4, PDPK1, PDXK, PEAK1, PFKFB1, PFKFB2, PFKFB3, PFKFB4, PFKL, PFKM, PFKP, PGK1, PGK2, PHKA1, PHKA2, PHKB, PHKG2, PHOX2B, PI4K2A, PI4K2B, PI4KA, PI4KB, PIK3C2A, PIK3C2B, PIK3C2G, PIK3C3, PIK3CA, PIK3CB, PIK3CD, PIK3CG, PIK3R1, PIK3R2, PIK3R3, PIK3R4, PIK3R5, PIKFYVE, PIM1, PIM2, PIM3, PINK1, PIP4K2A, PIP4K2B, PIP4K2C, PIP5K1A, PIP5K1B, PIP5K1C, PIP5KL1, PKDCC, PKIA, PKIB, PKLR, PKM, PKMYT1, PKN1, PKN2, PKN3, PLK1, PLK2, PLK3, PLK4, PMS1, PMS2, PMVK, PNCK, PNKP, POMK, PRAG1, PRKAA1, PRKAA2, PRKAB1, PRKAB2, PRKACA, PRKACB, PRKACG, PRKAG1, PRKAG2, PRKAG3, PRKAR1A, PRKAR1B, PRKAR2A, PRKAR2B, PRKCA, PRKCB, PRKCD, PRKCE, PRKCG, PRKCH, PRKCI, PRKCQ, PRKCSH, PRKCZ, PRKD1, PRKD2, PRKD3, PRKDC, PRKG1, PRKG2, PRKX, PRPS1, PRPS1L1, PRPS2, PSKH1, PSKH2, PSTK, PTCH1, PTEN, PTK2, PTK2B, PTK6, PTK7, PXK, RAF1, RB1, RBKS, RECQL4, RELA, RET, RFK, RIOK1, RIOK2, RIOK3, RIPK1, RIPK2, RIPK3, RIPK4, RNASEL, ROCK1, ROCK2, ROR1, ROR2, ROS1, RPS6KA1, RPS6KA2, RPS6KA3, RPS6KA4, RPS6KA5, RPS6KA6, RPS6KB1, RPS6KB2, RPS6KC1, RPS6KL1, RSKR, RYK, SBDS, SBK1, SCYL1, SCYL3, SDHB, SDHC, SDHD, SGK1, SGK2, SHPK, SIK1, SIK2, SIK3, SKAP1, SLK, SMAD4, SMARCB1, SMG1, SNRK, SOCS1, SPEG, SPHK1, SPHK2, SRC, SRMS, SRP72, SRPK1, SRPK2, SRPK3, STK10, STK11, STK16, STK17A, STK17B, STK24, STK25, STK26, STK3, STK31, STK32A, STK32B, STK32C, STK33, STK35, STK36, STK38, STK38L, STK39, STK4, STK40, STKLD1, STRADA, STRADB, STYK1, SUFU, SYK, TAB1, TAF1, TAF1L, TAOK1, TAOK2, TAOK3, TBCK, TBK1, TEC, TEK, TESK1, TESK2, TEX14, TGFBR1, TGFBR2, TGFBR3, THNSL1, TJP2, TK2, TLK1, TLK2, TNIK, TNK1, TNK2, TP53, TP53RK, TPD52L3, TPK1, TRIB1, TRIB2, TRIB3, TRIM27, TRIO, TRPM6, TRPM7, TSC1, TSC2, TSKS, TSSK1B, TSSK3, TSSK4, TSSK6, TTBK1, TTBK2, TTK, TWF1, TWF2, TYK2, TYRO3, UCK1, UCK2, UCKL1, UHMK1, ULK1, ULK2, ULK3, ULK4, VHL, VRK1, VRK2, VRK3, WAS, WEE1, WHR1, WNK1, WNK2, WNK3, WNK4, WRN, WT1, XPA, XPC, XYLB, YES1, ZAP70

Column: pone.0149099.s012.xlsx-S1_Table-Unnamed_3
Genes (751): AAK1, ABL1, ABL2, ACVR1, ACVR1B, ACVR1C, ACVR2A, ACVR2B, ACVRL1, ADCK1, ADCK2, ADK, ADPGK, AGK, AK1, AK3, AK4, AK5, AK7, AKT1, AKT2, AKT3, ALDH18A1, ALK, ALPK1, ALPK2, ALPK3, AMER1, AMHR2, ANKK1, APC, ARAF, ATM, ATR, AURKA, AURKB, AURKC, AXL, BCKDK, BCR, BLK, BLM, BMP2K, BMPR1A, BMPR1B, BMPR2, BMX, BRAF, BRCA1, BRCA2, BRD3, BRD4, BRDT, BRIP1, BRSK1, BRSK2, BTK, BUB1, BUB1B, CALM1, CALM2, CALM3, CAMK1, CAMK1D, CAMK1G, CAMK2A, CAMK2B, CAMK2D, CAMK2G, CAMK2N1, CAMK4, CAMKK1, CAMKK2, CAMKV, CASK, CDADC1, CDC42BPA, CDC42BPB, CDC42BPG, CDC7, CDC73, CDH1, CDK1, CDK10, CDK11A, CDK11B, CDK12, CDK13, CDK14, CDK15, CDK16, CDK17, CDK18, CDK19, CDK2, CDK20, CDK3, CDK4, CDK5, CDK5R1, CDK5R2, CDK6, CDK7, CDK8, CDK9, CDKL1, CDKL2, CDKL3, CDKL4, CDKL5, CDKN1A, CDKN1B, CDKN1C, CDKN2A, CDKN2B, CDKN2C, CDKN2D, CERK, CERT1, CHEK1, CHEK2, CHKA, CHKB, CHUK, CIB2, CILK1, CIT, CKB, CKM, CKMT1B, CKMT2, CKS1B, CKS2, CLK1, CLK3, CLK4, CMPK1, COASY, COMMD3, COQ8B, CPNE3, CRKL, CSF1R, CSK, CSNK1A1L, CSNK1D, CSNK1E, CSNK1G1, CSNK1G2, CSNK1G3, CSNK2A1, CSNK2A2, CYLD, DAPK1, DAPK2, DAPK3, DBF4, DCK, DCLK1, DCLK2, DCLK3, DDB2, DDR2, DGKA, DGKB, DGKD, DGKG, DGKH, DGKI, DGKQ, DGUOK, DLG1, DLG2, DLG3, DLG4, DMPK, DSTYK, DTYMK, DUSP21, DYRK1A, DYRK1B, DYRK2, DYRK3, DYRK4, EEF2K, EFNA3, EFNA4, EFNA5, EFNB3, EGFR, EIF2AK1, EIF2AK2, EIF2AK3, EIF2AK4, ELP1, EP300, EPHA1, EPHA10, EPHA2, EPHA3, EPHA4, EPHA5, EPHA6, EPHA7, EPHA8, EPHB1, EPHB2, EPHB3, EPHB4, ERBB2, ERBB3, ERBB4, ERCC2, ERCC3, ERCC4, ERCC5, ERN1, ERN2, ESS2, ETNK1, ETNK2, EXOSC10, EXT1, EXT2, FANCA, FANCC, FANCD2, FANCE, FANCF, FANCG, FAS, FASTK, FBXW7, FCSK, FER, FES, FGFR1, FGFR2, FGFR3, FGFR4, FGFRL1, FGR, FH, FLCN, FLT1, FLT3, FLT4, FN3K, FN3KRP, FPGT-TNNI3K, FRK, FXN, FYN, GAK, GALK1, GALK2, GCK, GK, GK2, GNE, GOLGA5, GPC3, GRK1, GRK2, GRK3, GRK4, GRK5, GRK6, GRK7, GSK3A, GSK3B, GTF2H1, GUCY2C, GUCY2D, GUCY2F, GUK1, HASPIN, HCK, HIPK1, HIPK2, HIPK3, HIPK4, HK1, HK2, HK3, HNF1A, HSPB8, HUNK, HUS1, IGF1R, IGF2R, IKBKB, IKZF1, ILK, INSR, INSRR, IP6K1, IP6K2, IP6K3, IPMK, IPPK, IRAK1, IRAK2, IRAK3, IRAK4, ITK, ITPK1, ITPKA, ITPKB, ITPKC, JAK1, JAK2, JAK3, KALRN, KCNH2, KCNH8, KDR, KHK, KIT, KLF6, KSR1, KSR2, LATS1, LATS2, LCK, LIMK1, LIMK2, LMBR1, LMTK1, LMTK2, LMTK3, LRRK1, LRRK2, LTK, LYN, MAGI1, MAGI2, MAGI3, MAK, MAP2K1, MAP2K2, MAP2K3, MAP2K4, MAP2K5, MAP2K6, MAP2K7, MAP3K1, MAP3K10, MAP3K11, MAP3K12, MAP3K13, MAP3K14, MAP3K15, MAP3K19, MAP3K2, MAP3K20, MAP3K21, MAP3K3, MAP3K4, MAP3K5, MAP3K6, MAP3K7, MAP3K8, MAP3K9, MAP4K1, MAP4K2, MAP4K3, MAP4K4, MAP4K5, MAPK1, MAPK10, MAPK11, MAPK12, MAPK13, MAPK14, MAPK15, MAPK3, MAPK4, MAPK6, MAPK7, MAPK8, MAPK9, MAPKAPK2, MAPKAPK3, MAPKAPK5, MARK1, MARK2, MARK3, MARK4, MAST1, MAST2, MAST3, MAST4, MASTL, MATK, MELK, MEN1, MERTK, MET, MINK1, MKNK1, MKNK2, MLH1, MLKL, MOK, MOS, MPP1, MPP2, MPP3, MSH2, MSH6, MST1R, MTOR, MUSK, MUTYH, MVK, MYLK, MYLK2, MYLK3, MYLK4, MYO3A, MYO3B, N4BP2, NADK, NAGK, NBN, NEK1, NEK10, NEK11, NEK2, NEK3, NEK4, NEK5, NEK6, NEK7, NEK8, NEK9, NF1, NF2, NIM1K, NLK, NME1, NME2, NME3, NME4, NME5, NME6, NME7, NPR2, NRBP1, NRK, NTRK1, NTRK2, NTRK3, NUAK1, NUAK2, NUCKS1, NUP62, OBSCN, OXSR1, PACSIN1, PAK1, PAK2, PAK3, PAK4, PAK5, PALB2, PANK1, PANK2, PANK3, PANK4, PAPSS1, PAPSS2, PASK, PBK, PCK1, PCK2, PDGFRA, PDGFRB, PDGFRL, PDIK1L, PDK1, PDK2, PDK3, PDK4, PDPK1, PDXK, PEAK1, PFKFB1, PFKFB2, PFKFB3, PFKFB4, PFKL, PFKM, PFKP, PGK1, PGK2, PHKA1, PHKA2, PHKB, PHKG2, PHOX2B, PI4K2A, PI4K2B, PI4KA, PI4KB, PIK3C2A, PIK3C2B, PIK3C2G, PIK3C3, PIK3CA, PIK3CB, PIK3CD, PIK3CG, PIK3R1, PIK3R2, PIK3R3, PIK3R4, PIK3R5, PIKFYVE, PIM1, PIM2, PIM3, PINK1, PIP4K2A, PIP4K2C, PIP5K1A, PIP5K1B, PIP5K1C, PIP5KL1, PKDCC, PKIA, PKIB, PKM, PKMYT1, PKN1, PKN2, PKN3, PLK1, PLK2, PLK3, PLK4, PMS1, PMS2, PMVK, PNCK, PNKP, POMK, PRKAA1, PRKAA2, PRKAB1, PRKAB2, PRKACA, PRKACB, PRKACG, PRKAG1, PRKAG2, PRKAG3, PRKAR1A, PRKAR1B, PRKAR2A, PRKAR2B, PRKCA, PRKCB, PRKCD, PRKCE, PRKCG, PRKCH, PRKCI, PRKCQ, PRKCSH, PRKCZ, PRKD1, PRKD2, PRKD3, PRKDC, PRKG1, PRKG2, PRKX, PRPS1, PRPS1L1, PRPS2, PSKH1, PSKH2, PSTK, PTCH1, PTEN, PTK2, PTK2B, PTK6, PTK7, PXK, RAF1, RB1, RBKS, RECQL4, RELA, RET, RFK, RIOK1, RIOK2, RIOK3, RIPK1, RIPK2, RIPK3, RIPK4, RNASEL, ROCK1, ROCK2, ROR1, ROR2, ROS1, RPS6KA1, RPS6KA2, RPS6KA3, RPS6KA4, RPS6KA5, RPS6KA6, RPS6KB1, RPS6KB2, RPS6KC1, RPS6KL1, RSKR, RYK, SBDS, SBK1, SCYL1, SCYL3, SDHB, SDHC, SDHD, SGK1, SGK2, SIK1, SIK2, SIK3, SKAP1, SLK, SMAD4, SMARCB1, SMG1, SNRK, SOCS1, SPEG, SPHK1, SPHK2, SRC, SRMS, SRP72, SRPK1, SRPK2, SRPK3, STK10, STK11, STK16, STK17A, STK17B, STK24, STK25, STK26, STK3, STK31, STK32A, STK32B, STK32C, STK33, STK35, STK36, STK38, STK38L, STK39, STK4, STK40, STRADA, STRADB, STYK1, SUFU, SYK, TAB1, TAF1, TAF1L, TAOK1, TAOK2, TAOK3, TBCK, TBK1, TEC, TEK, TESK1, TESK2, TEX14, TGFBR1, TGFBR2, TGFBR3, THNSL1, TJP2, TK2, TLK1, TLK2, TNIK, TNK1, TNK2, TP53, TP53RK, TPD52L3, TPK1, TRIB1, TRIB2, TRIB3, TRIO, TRPM6, TRPM7, TSC1, TSC2, TSKS, TSSK1B, TSSK3, TSSK4, TSSK6, TTBK1, TTBK2, TTK, TWF1, TWF2, TYK2, TYRO3, UCK1, UCK2, UCKL1, UHMK1, ULK1, ULK2, ULK3, ULK4, VHL, VRK1, VRK2, VRK3, WAS, WEE1, WNK1, WNK2, WNK3, WNK4, WRN, WT1, XPA, XPC, XYLB, YES1, ZAP70
